Paper: PMC9574330
Source: Rummagene, which extracts columns of genes from supplementary tables. Genes are given as human symbols even where the study used another organism, and not in the table's order.

Column: Table_2.xlsx-Sheet3-Unnamed_2
Caption: first downloaded 190 experimentally confirmed transcription factors of GSTM2 from the hTFtarget database ( **Supplementary Table S2**)  Click here for additional data file
Genes (89): AR GTF3C2 SIN3A AHR SRF GABPA EBF1 TAF1 KDM5B FOXA2 MYOD1 NR2F2 FOSL2 GATA1 FOXP1 LMO2 TBP NFIC PHF8 STAG1 POLR3A JUN FOXM1 KDM4C JMJD6 SP1 TF FOXA1 MYB SETDB1 E2F4 KLF4 PBX1 TRIM28 GATA6 MYC SMC3 CTCF E2F6 MAZ RUNX1 DDX5 CDK9 HDAC1 ELF1 POU5F1 ASCL2 EP300 TCF12 MED1 RUNX2 EGR1 JUND GATA4 FOS RAD21 POLR2A RUNX1T1 ZBTB17 ZBTB7A RUNX3 TFAP2C MAFF MXI1 FOXH1 KLF9 ERG YY1 NFYB USF1 LMNB1 SPI1 PAX5 MAX TCF3 NFYA ZNF263 GATA3 NR3C1 FLI1 PGR SUZ12 GRHL2 BRD4 ESR1 PML IRF1 RARA CENPA
